Gene lists read by software from the paper's tables and supplementary files (Rummagene). Names were converted to human gene symbols, whatever the organism studied; row order is not kept.

Genes (318): CRCP, ENHO, TBX3, SOCS2, TPPP2, PLCXD2, ALAS1, OTUD4, TDRD7, TP53, SCP2, ATP6V1A, GSE1, NCALD, ITPA, DHCR7, FOXN3, IRF2BP2, DYRK1A, MET, GCSAM, AZIN1, GTPBP4, GPD1L, SPTBN2, IGFBP1, SELENOP, METAP2, WSB2, TBC1D13, ST3GAL1, LDHB, TEKT5, RMI1, FNDC3A, MYL2, H3-3B, ARPC2, HTR3A, APOA5, FOXO3, ALDH1L1, GHR, SLC29A1, PDK4, FIGLA, SLC4A3, CCNF, SLC22A14, KLF3, PPID, ASPG, PLPP3, PTPN13, KIZ, WDR81, KIAA1549, HIVEP2, STAT5A, MAD1L1, KALRN, ACAA1, D2HGDH, AFM, CFAP77, GRHPR, PRKAB2, EIF1, SNX10, NPY, FLRT3, USHBP1, ZFAND4, POFUT3, TPST2, SLAIN2, SLC22A23, MAP1LC3B, ALS2CL, USP29, MYO1E, DAGLA, WDR5, METTL14, TMEM243, HDHD5, DNER, RABGEF1, OSER1, SIPA1L2, DHRS9, SHLD1, MAP3K20, F10, SUGCT, NSMCE4A, TMEM184B, NRN1, GATA6, SERPINA9, PFN4, SRRM3, C10orf62, NAV2, SLC25A47, TRDMT1, RASIP1, C8A, RBPMS, DUSP16, CABCOCO1, ANKRD27, RPL37A, PIM3, PTPN1, ATOH8, STARD10, CFAP20, SHB, BCL6, XBP1, TTC39C, SUSD1, TGFBR1, ANO10, TMEM106B, DIRAS1, RMND5A, AHCY, MGAT4B, BAIAP2, SLC6A12, RREB1, DNAJC11, ISY1, MGLL, NMRAL1, SH3YL1, RXRA, PBLD, LEMD2, TMEM140, RETSAT, AZGP1, NAA20, EIF4EBP2, RBM47, VPS36, BRAP, THADA, POR, CCDC172, AMDHD1, ZFP36L1, NEIL2, RAB20, PAFAH1B2, FOXO1, PLG, PTPRF, NR0B2, KLF12, SARDH, SC5D, TOM1L2, CYCS, CD300LG, NFIA, DEDD2, VAV2, PPP3CC, ZNF32, DPP9, DGKG, ZBTB16, SERPINA5, ABCG8, KMT5A, RETREG1, UQCC6, EGFR, HACL2, ID3, ZFAND6, RNF135, UNG, FABP1, SLC37A1, KLF9, GRAMD2B, BPGM, MAST3, RAMAC, TNFRSF1B, CYP17A1, RNPEPL1, NR3C2, TGIF1, PCDH1, KLF15, CNPY3, AMFR, TOX, EIF4EBP3, SQSTM1, GCM1, PCSK4, KMT2B, RBP1, GLT1D1, RNF39, NTSR2, CTIF, SHROOM1, CUEDC2, NOTCH1, MAP2K6, RASSF6, ELOVL5, IFNGR2, SLX1B, OSBPL1A, LIFR, RDH8, SLC25A33, RASSF1, DUSP14, IFNK, VPS41, UGGT2, RNF215, ABTB2, GNG7, CLN8, ALPK3, WBP1L, GUCD1, PCGF3, MED27, SLC30A8, CYB5D1, NAGLU, ZNF395, SH2D4A, TOB1, NAMPT, TSKU, PCK1, NRP2, IL12RB1, DGAT2, ITM2B, RNF144B, IL2RB, MAT1A, CYP24A1, KHDRBS3, RBM34, MRPL28, BANP, CEBPA, RANBP10, PPP1R3G, SLC45A1, MX2, MYCN, ARHGAP5, TOMM40, MIDN, ASAP3, B3GALNT1, PLEKHG3, GNMT, ATL2, SGO1, EDF1, C1orf50, MAFG, PXDC1, LRSAM1, CD28, TECR, C1orf210, UNC119B, APBA1, PIGL, PLN, IREB2, CELA2A, VPS13B, ELF2, BLM, HEATR5A, SLC8B1, SEMA4B, OSGIN1, SOX6, TXN2, LHX6, CNIH1, PHLDB1, TNS4, THRA, TNS1, DAND5, ENPP6, STAB2, EBF1, RPS14, AGXT, C17orf78, OAF, TRIB1, RAD9B, ELL, LCMT1, LENEP, ACACA
Column: DataSheet1.xlsx-TF_direct_targets_all_genes-Unnamed_1
Caption: Click here for additional data file

Genes (2421): CFAP20, FAM3A, ABCD3, RAB6A, STX2, RELA, DUSP16, LEP, RPS6, ANKLE1, SFTPD, SLC2A12, RNPC3, ALKBH5, ZNF426, EXO1, RNF7, OCIAD1, GRK4, SLC36A4, SCRN1, POLD2, PPM1K, C18orf32, ERC1, ANKRD1, CTNS, AMPD3, DPH6, DNAJC28, TRADD, ATP6V1D, PHOSPHO1, DOP1A, KLF3, VPS29, JRK, UBL7, VPS52, ZBTB49, SDHD, FKRP, KIFC1, ZGRF1, SULT1C3, NPM3, FHDC1, HPS3, TMEM39B, TPR, NCK1, MAEA, TBC1D2, USP21, LRRC58, RPL37, CARM1, NUMB, TMEM140, SHISA5, CCDC43, SEC31A, CREBL2, ATR, INTU, POC1B, ARMC10, PSME3, FKBP3, MTCH2, TNIP2, ECI1, NAA15, IL17RB, PIMREG, APMAP, MIX23, ADH5, MEDAG, RPS27, PGAP6, PDSS2, GET4, VPS9D1, ZMYM1, MICU3, ZNF669, NRARP, WDR41, NOBOX, OAT, MLST8, RNF114, LRRC57, TMCC2, CC2D1A, ERMP1, FKBP8, DNTTIP1, NOP56, TRAPPC6B, NSA2, ETS2, MIS12, OGFR, DENND1A, ADD1, GALNT11, SHARPIN, FAM222B, C19orf25, PLEKHG3, RPS2, BCLAF1, CNBD2, PITX2, ZNF341, DRG1, VPS33A, CCN5, STPG2, TMEM208, MYO3B, MRPL15, GALNT10, ZC3H4, P3H1, ZNF516, PLXDC2, F3, KLHL23, CEP68, WSB1, YIPF6, GTPBP4, ARC, NMRAL1, RRN3, GNA13, FARSA, CLPP, SLC6A1, SYF2, SH3GLB1, MOB2, GPATCH3, AGFG1, OGA, ATG10, RNF25, USB1, VRK1, ZNF511, BICD2, GP9, FUZ, HIC2, NABP1, SLC4A1AP, BTD, KBTBD7, PDE8A, TGFBR3, APOL2, ERLIN1, GOT1, MAP3K3, DPP7, NCOA5, BACH2, SERAC1, USP46, CUL2, YWHAQ, RBM26, RASGEF1A, IDH1, SNRNP70, AP3D1, CLDN4, RPS27L, GGNBP2, RXYLT1, PSMA2, CEP15, PNRC2, PLEKHA3, AFF1, SENP1, SORL1, VPS25, COPS7B, LSM4, WAPL, RBM39, CDKL2, CHKA, KIF3C, MCPH1, ERI1, TRIR, ZNF546, MAPKBP1, RICTOR, UBA2, FOXO1, KRT1, TAF12, SMYD5, C7orf25, MAFF, WDR82, DGLUCY, VPS13B, EREG, PPHLN1, ATP6V1F, CALR3, PATL1, ITGA2, NCF2, FDX2, APBB1, NIN, FHIP1B, SOX1, FXR2, CTNNB1, ANKRD28, HIVEP3, BDP1, RINT1, ANAPC4, TPT1, FRYL, EVI2B, WDHD1, ARPC4, BTAF1, DUSP5, INIP, FLVCR1, SLFN12, STRAP, SAMD13, ERG28, CENPF, ADIPOR2, SESTD1, LMTK2, IGFBP4, FAM91A1, METTL22, RASGRP1, NOL10, MED11, TTC19, BCKDHA, ING3, COG3, PEF1, FBXO45, GORAB, TOP2B, CETN3, IQCK, ZNF780B, CBX7, CKAP5, RPL15, TFG, HDAC2, ZNF22, CAND1, DYNC1H1, SCAF8, MAVS, CCDC171, ORC3, SLC8A3, CDK16, ZDHHC21, BUD31, STAM, EMC4, DNAJB1, FAM241B, SLC49A4, SPG7, PRICKLE2, WDR36, MED18, POLE4, ITGA8, S100PBP, PHYHD1, SLX4IP, SGO1, IL27, YTHDC2, YAE1, CALM3, DYNLRB2, FASTKD4, DEPDC1B, ILKAP, FEM1B, SPN, MIGA1, HMBOX1, LRRC8B, PRKN, DNAAF10, NUP35, C1orf21, IRS1, INCENP, ZSCAN21, TRMT6, FLOT2, MOB4, EPB41L1, RHEB, NDUFS5, ATP6V1H, ABLIM1, EXOC2, CNOT6, TCEA1, KLHDC3, ZC3HC1, IST1, PNPLA8, ACTR3, MAD2L1, PAPOLA, TYW5, USP25, TSG101, CDADC1, PSMD7, NMBR, UBE2S, ARPC2, EXOSC10, ROCK1, CEPT1, EPG5, CDCA7, ZDHHC20, KIF18A, THRAP3, DDX17, ASAH2, MIS18A, KDM5A, TFAM, PTS, CCNT1, FBXO38, RALGDS, MRPL1, GNAI3, TPX2, B4GALT1, NRBP1, BBS2, CCDC124, CMIP, DOCK2, NUP133, ELOC, GGCT, FAF1, SPINK4, CUL1, C15orf61, VAMP4, SURF6, KLHL27, TMEM220, EDC4, NAGLU, CDC16, NFE2L1, TPD52L1, DMAC1, THEM4, SLBP, C8orf76, MRM3, COA5, FDXACB1, KLHDC1, PFDN1, EIF4E2, TSC1, ZNF622, EMG1, TBC1D9B, CXXC1, TEC, IER3, SMG1, XPO4, KLHDC2, RIPOR3, OSBPL8, ZBED5, DEDD2, XPO1, HOXC6, EEF1A1, TRA2B, EIF1AD, ATP13A1, NRF1, KIF13B, YTHDC1, DENND3, DNAJA4, NOP53, MAB21L3, FAM133B, MAP3K4, DELE1, MDH2, NADK, PAXBP1, SPTAN1, AGK, PNPLA7, ADI1, RPAP1, ZBTB43, ADGRG2, SASH1, TUBGCP5, NDUFB5, ATG12, BRPF3, YME1L1, TMTC4, POM121L12, CC2D1B, ARGLU1, M6PR, ARK2N, GSPT1, GATA6, CHD1, TUFM, IFNGR1, WDFY4, SLC15A4, ATP13A3, BBIP1, BARX2, EXOC5, SLCO3A1, TRDMT1, CATSPER2, NAB1, HPSE, TNFSF8, CCND3, ADAM19, INPP5F, POLR3GL, UBXN2B, SWAP70, DDX52, MBLAC2, RPF1, STN1, MEGF8, RACK1, DHX40, KIAA0232, MDN1, POP4, MGAT2, NIBAN1, SIKE1, TPRKB, LGALSL, LRRC1, PRELID3B, NTN1, SDHA, NUP85, ATP9B, PSMB7, LONP1, TIMM22, TRIM35, PTEN, ZCCHC9, AHNAK, ACP1, MOGS, POMP, ZNF628, EFCAB7, RBBP4, IDH2, CYB5D2, CREB3L4, SLC35B2, TRMT10C, JMY, HEXIM2, LAMC1, LCORL, TLCD5, MMAB, SLC35A3, BROX, HCST, PDP2, COG1, ECHS1, STK11IP, DDX20, MYO6, THRA, FBXO11, GPR160, SPG11, PPP4R2, MAGI1, TMEM167A, RANBP2, TMEM64, WDR74, EPC2, USP10, GBA2, DZIP1L, ECHDC1, SFSWAP, RALGAPB, CAMK2D, MRTO4, GTPBP3, COX10, NOP58, NUDT5, CRKL, FLII, FANCC, EXD1, RPL14, HNRNPA3, EFNA1, BLMH, MAP2, SRPRB, MARK1, SIRT6, CD37, CWF19L1, ANKRD6, ZNF253, LCA5L, XIAP, GRWD1, LXN, COQ8A, ZCRB1, CPNE2, ANXA2R, PELP1, TRAK1, ZNF443, SPECC1L, ATP5PO, PSMD3, XYLT1, HPS1, GEN1, ERRFI1, STAG3, FGD6, KIAA0040, NSF, CLNS1A, FOCAD, FUBP1, RERE, HAUS5, SP3, RIOK3, GNB1, RCBTB1, ZNF76, ERI2, MRPL52, RIPPLY3, PTPN7, ZNF592, ASNSD1, B3GALT6, DDX46, SETD7, PIK3R4, CNOT11, GNPDA2, FAM151B, ANAPC13, OST4, TIMM9, TM4SF1, MAP3K8, NIP7, SLC50A1, ATRN, ANKRD27, RABL2A, PRDX1, EEF2, TCAIM, HMHB1, TAPT1, CAPZA2, PSMG2, CALM2, CARF, GFM2, CCT4, EHF, ZNF839, CUL3, SLC12A7, EXOSC7, RABEP2, ITPRIP, CIP2A, RBM47, NXN, RIN3, ANLN, METTL8, TXNDC17, TMEM109, KLK3, CCNF, MBTPS1, RAPGEFL1, APLF, ZNF761, STK39, DAP, DHX9, ZBTB34, DCAF10, ARHGEF18, BTBD8, YRDC, MOCOS, ARPC1A, RPL29, REEP3, LRRC75B, NAA60, TMED1, GOLT1B, PRRC2A, DARS2, RAB18, LARP7, KLHL18, RPL28, KGD4, ATG5, KNL1, SCARB1, STX12, PLK2, BRK1, TAP1, MAN2C1, TBL1XR1, HSP90AA1, PNMA2, SLC38A6, SMIM14, DUSP11, MAT2A, GOSR2, CAPN10, FUS, GPN3, VMP1, RNF39, SP100, TIAM1, CCP110, TMX1, NT5C3A, C16orf90, KNOP1, TMEM165, MRPL11, CANX, HNRNPA2B1, ZFAND2B, TIMCC, MTF1, G2E3, SPATA7, CSRNP2, FBXO42, VTI1B, PM20D2, HAUS2, ING5, PCCB, COXFA4, ZFC3H1, STXBP3, CDS1, PIK3R1, PIK3AP1, COMMD2, DTX4, BET1, GOLIM4, AKAP11, DNASE1L3, REXO2, MRPS5, MIEF1, MMP15, GTF3C1, POLQ, MCM3, SMOX, GLTP, XPOT, MKS1, LCLAT1, ARL2BP, SUN5, TTC39C, SCGB2B2, CTSO, PRADC1, PHKA2, MEA1, RECQL, LRRC8C, CEP95, SLC29A3, GNPAT, SUMO1, SMIM13, TSPAN4, CDON, PHF20, RBMS2, MRPL43, NUP37, PRLR, RBM33, UTP20, ZMYM4, SNRPG, TXNDC15, CLCA4, SPMAP2L, HDHD2, TSPAN5, EFTUD2, LRR1, SCCPDH, DCTN6, DDX27, DCTN4, DPYSL3, OTUB1, ARL5A, USP33, RPS21, STON1-GTF2A1L, MRPS30, NAA38, TRIM41, ZNF638, TXLNB, DDX6, ESF1, LLPH, MIER1, SS18L1, ZDHHC3, FAM13C, SS18, ZNF169, HOXA3, DENND1C, LYRM2, MCHR1, RAB13, PTPN13, DLST, SKAP2, SMIM7, POLR1F, LYSMD3, PSPH, DZIP3, ARCN1, CHIC2, CHERP, OGFOD3, DNAJC2, CHTF8, DMAC2L, TCF25, MEIS1, GEMIN7, CDK19, MRPL58, RNF170, LRTOMT, HEMK2, FNIP2, UQCRFS1, ZFP14, PEX7, BTC, LUC7L2, PSMB8, SNRNP200, TMEM184C, TMEM116, CEP85, RUFY1, PGP, TUSC3, WDR12, RNF123, PSMC5, PRXL2A, EIF3M, TGS1, RPP25L, BCAR3, SLC25A37, MGLL, ARHGAP10, GSAP, PARPBP, PIP4K2C, ITGB8, TENT4B, MCOLN1, WARS2, GABPA, H3C6, KPTN, NCR2, MTX1, KAT5, HACD2, FUT4, WWP1, C19orf53, FAM9C, ZCCHC2, SMPD3, CCDC15, VDAC2, NEURL3, AARSD1, JAGN1, POLR3D, MOSPD3, ADGRF1, CBS, TMED8, AASDH, ZBP1, RABGGTB, EIF2AK1, RNF214, CIAO2B, DYNLT4, BOD1, DUS4L, YPEL2, DDX55, PHRF1, USP36, AVEN, DEGS1, TRIB1, BSCL2, AP5Z1, FBXL8, DDX59, PTGR2, GSTCD, DCAF17, LETMD1, ACER2, TMEM59, WDR25, YIPF3, PRMT3, CAB39, NDFIP1, ITGB5, FANCL, SUDS3, ZNF438, SDF2, RNMT, LYRM1, CDC42SE2, MAF1, TOR3A, P2RX4, LPCAT1, CXCR4, SLC39A7, ERAP1, TMC1, CENPK, P2RY2, PDP1, KIAA0513, ITGB1BP1, SLC25A12, BCL10, ADAM17, ANKRD11, FAU, NCAPD3, TACO1, CYCS, ZNF703, SYNJ2BP, PCTP, CDC42EP4, RABL6, KLHDC4, PCGF1, DPP8, ZSWIM7, RHOT1, TRAM2, PPWD1, CCDC90B, ENTPD4, PTGS2, SLC1A5, ARSB, PTPN11, OMA1, RPL22L1, SKA3, NDUFA6, TSLIG2, PROM1, CTU1, MPZL3, WDR90, NDOR1, TMEM41B, MAP4K3, TMEM258, NDUFB6, TSPO, MINDY3, TRIM14, PSME2, CLUH, RAP2B, HNRNPA1, KLF16, NELFA, SLC35B1, PACRGL, TXNL1, AIMP1, ETFRF1, LMCD1, SCNN1A, MEPE, DEFA6, COMMD4, PEX3, HNRNPC, TMEM37, OPA1, NSL1, TOP3A, WEE1, CDC37L1, CLOCK, CENPN, SCYL3, KDM1A, SLC6A6, NUTF2, POLR2I, INTS10, RER1, SMYD3, BAZ1B, SHC1, ZNF655, PRKACG, SMCHD1, ABI2, ARMC7, CMTM6, ZNF180, NKAPL, ASCC1, H2AZ2, THOC1, SPINT1, FARSB, PAPPA, CTDSP2, ENDOV, ANKRD10, SOS1, GSTO2, RTF1, PACS1, THUMPD1, TRMT1L, PDCD2, ITM2B, BDH1, EID1, HSPA4, UBE2D3, HDDC2, CHMP2B, MFAP3, KLHL11, ZNF784, TMEM242, IL4I1, CPEB4, FIZ1, TANK, POC1A, METTL6, KMT5C, GSTM4, SREK1IP1, KLHL9, COPRS, GADD45GIP1, OIT3, BRAP, GCFC2, BCL2L11, MPZ, TAF1D, TRAPPC4, PSMD2, CDK3, SLC25A20, VIPAS39, TNKS2, RAPGEF6, SLC17A5, PCIF1, NPRL2, SARAF, HDLBP, NFATC3, CD69, PCYT1A, HOOK3, MRPL20, RIC8B, PABIR1, HNRNPUL1, CCDC117, TUBGCP2, PRPSAP1, MLH3, MAGOH, USP15, HJURP, MAN1A1, HERC1, GML, KRIT1, SLC25A26, ESYT1, BAZ2A, COG4, MARVELD3, PRPF6, PHYKPL, PPID, BCL2L13, DAND5, EXOSC6, PACSIN2, PPP2R2A, PARS2, ACSS1, MYCBP, MESP1, EXOC6, DCP1A, TBCE, THUMPD3, SREBF1, GTF3A, TMEM214, COL2A1, PFKL, GPR6, COQ10B, SMPD1, LZIC, HNRNPF, LRP11, CABYR, NDUFC1, S100P, ACAT2, POLR1H, ZNF33B, WDR45, DNAJC30, UMPS, UQCRC2, IL33, ANKRD12, RBM25, SUGP1, RALBP1, ZNF397, VPS16, F2RL1, CCNC, TAOK1, VAC14, DEPDC7, AVL9, DUSP8, UBE2K, YWHAB, SLC20A2, LDHAL6B, KLHL40, ALG12, PTPRR, NSUN5, CD28, MARF1, RNASEH1, EMC9, TMEM11, RFC1, TIMM17A, VPS18, DENND1B, DHCR7, MPST, RPL18A, CAPN13, ARL5B, BANP, GLCCI1, ME1, CCDC71, TUT4, PARP10, ZNF316, CPNE6, HGD, ITGB1, PPP6C, ZNF266, EIF3D, C12orf57, SCFD1, RFXAP, PPP1R10, PPP2R3A, TCF4, DDX49, GOLGA1, UBXN6, MTHFSD, AIRIM, NNT, HIF1AN, RETNLB, RITA1, SUPT5H, PADI3, KLF4, RBM4B, RASA1, AP4E1, DYRK2, MON1B, CSNK2A2, PRPF3, LHFPL2, ZNF676, KCTD17, SLTM, KIF24, ACTN4, VCPIP1, WASL, SQOR, MZT1, MAP2K5, SELENOP, NDUFA9, BANF1, RIN2, OPA3, TMEM9B, SPTLC3, CEP70, HAPSTR1, FAM227A, RAB4A, BASP1, TRIP12, TIMMDC1, MX1, PIGT, SCO2, HNRNPL, ACTR1B, PHACTR2, TJP2, GTF2H1, COG8, NOTCH2, POT1, TBXT, PYROXD1, HPRT1, POLR3K, KLF9, EIF4G2, DSN1, SNRNP25, ZFYVE19, ZER1, EPHA4, CYP27C1, PSTPIP1, NCOA7, RBL2, MYOZ2, UBE3B, LRRC2, MED25, NFAT5, CCDC66, MRPS18A, CYB5R1, RING1, COX5B, RTEL1, SMAD4, GLYATL3, NAA30, UBASH3B, CTR9, RAD17, ATP8A1, LARP1B, TP53RK, XPO6, BCL2L2, PI4K2A, SIAH1, H1-0, TES, CTNNA1, AKAP8, ELAPOR2, NDUFS1, DFFB, AP3B1, ZNF414, KDM7A, EZH2, ABCE1, TERF2IP, SHLD2, COPG1, TUBB4B, HDAC7, TIAL1, ACOT4, CAB39L, VCL, SLC16A6, EVL, SLC30A7, EDAR, C11orf58, PDLIM5, ACAT1, IDI1, ZNF878, MTIF2, NUBP1, GRHL3, CAP1, S100A10, NSUN2, PPIL2, PGK1, YPEL5, BCCIP, ARRDC4, YEATS2, RBSN, TMEM94, SRSF11, AGTRAP, GMNN, UBE2R2, CAMKMT, CAPN2, PLA2G1B, TNFRSF11A, NDC80, ZNF358, QNG1, MYL6, TSC22D1, CUX1, CRY1, SPATA13, ARID3B, CHMP5, PITHD1, NFS1, DDR1, AKAP10, ZUP1, ADO, ZDHHC6, RAB24, CERKL, TCAF1, NMNAT1, HDHD5, INPPL1, SNX25, SIPA1L1, RBM6, COMMD3, CCNL2, DOLK, NR1D2, KHDC4, KLHDC7A, RBM8A, SDHC, TRIM2, ADNP, UBQLN1, MAN2B2, GPN1, PTPRE, NKAIN1, ALOX5AP, NSMCE4A, MAP4K1, SPRING1, GPAM, UTP18, PMAIP1, GGA3, NAXE, CBR3, IQCB1, SCARA3, ZNF648, MLEC, ANXA2, WDFY3, FURIN, CLN5, CIDEA, MINDY1, IRAK1BP1, LPCAT3, AP5M1, SPRED2, AP2A2, HOOK1, LDB1, NMT2, DNAJC8, MTBP, CKS2, ADSL, TRIM56, TBC1D17, MTA3, RHBDD1, HOMER3, EIF4A2, ZFHX3, KBTBD2, E2F4, PPP2R2D, MTRES1, RWDD1, CUTC, BBS10, LPGAT1, TM9SF2, RGPD3, ATP6V0D2, SECISBP2, QRICH1, MAU2, LIPG, DDX11, TRIM23, TMEM52B, STOML2, NIPSNAP3B, ANKLE2, MED9, SPIDR, MRPL16, ZC3HAV1L, FDXR, PTTG1IP, NT5DC1, TMEM45B, CD2AP, SMPDL3A, WDR6, GIT2, TBC1D7, DHODH, SPDYA, KDM4C, ZFYVE16, S1PR1, MED20, FYRD1, ACBD3, NAXD, TTC13, INO80, ZNF770, KIF5B, MTDH, RAN, CMTR1, TMEM147, KLF6, UACA, CSTF2T, FMN2, ADGRG6, CTNNBIP1, PALM2AKAP2, DNAJC19, UBE2B, MAP3K7, EHD1, BACH1, TBC1D15, ZNF383, WASHC4, ALDH3A2, YEATS4, PGM2, CYBC1, ODR4, ESPL1, FLT3LG, SLF2, NSMCE2, SMC2, SEC61G, LYPLA2, BAIAP3, SERPINA11, ZNF830, HDAC4, C1orf74, IL10, ERN1, COPB2, C17orf75, ATP5MK, DENND6A, SNX7, CDK5RAP2, ATG2B, KRCC1, DOCK5, NLK, FKBP4, TP53INP2, KLF17, USP31, RAB43, EXTL2, MPLKIP, NT5M, RAC1, TRIB3, YWHAH, GLOD4, GPRC5D, ZRANB2, DUSP14, ATRIP, SSX2IP, SPCS2, PRELID1, CBLB, POLR2G, MYB, FASTKD2, BRAT1, STARD4, DDX21, SUPT6H, ZNF507, ITPA, TBCB, NRDE2, STAT2, DHRS11, RPL26, MMP17, TMEM192, PTAR1, GPR108, TMEM127, TMF1, SDHAF3, PRMT2, CTNNA3, PTCD3, CARD19, COA7, TM2D3, PLRG1, RMND5A, ITFG1, LMO3, SMARCA5, SMAP1, VEGFA, NPHP4, C5orf24, ARRDC2, CENPT, IL10RB, CNOT3, UBLCP1, FAM234A, MRPS6, WASHC5, ABHD4, MEF2C, TSEN2, NAA16, TCF3, PSMG4, VAMP1, MAGOHB, MTHFR, ASB7, TMEM42, WDR19, NIBAN2, DDX1, RASSF10, TPD52, OAS2, NSUN3, NDUFAF6, RPS23, MICALL1, RB1CC1, ZNF208, C2orf76, KAT7, ZDHHC1, LRIG2, GDF15, PHKA1, NSMCE1, NME2, SMC3, NFU1, SNAPC2, UQCC2, DNAJC25, C3orf70, MAP1LC3A, KIF1C, CSTPP1, TSPAN15, TMEM200A, RBM23, HLA-A, SEC16A, F8A1, CPEB2, PLEKHM1, C19orf38, NDUFV2, SLC25A1, DOCK8, GLG1, RAC2, ZFAND5, KCNJ6, TMEM143, NCOR2, GIPC1, PTPN23, MATCAP2, GTF3C3, DIS3L2, INTS15, PKMYT1, SDHAF4, ALKBH3, MIF4GD, TMED4, PIGO, CLASP1, AKIP1, EBAG9, THUMPD2, FAM114A2, MAP1LC3B2, ABCF2, SLC35F2, HIP1, HTATSF1, RBPMS, HSPD1, NFRKB, LATS1, AP1S1, MOB1A, RBM22, BYSL, PIP4P1, ACO1, JOSD1, ZSWIM8, MED17, CNRIP1, MANBAL, S1PR4, THEMIS2, LSM5, SLAMF6, PHF8, ZKSCAN8, DTWD2, SGPL1, TTL, HSF1, VPS54, COX7A2L, ATP5MC3, APIP, ZC2HC1A, PTPN14, MRPL53, EIF3H, TNPO3, ICMT, MLF2, ITIH3, KHK, CTDP1, GPSM2, SCPEP1, TIMM17B, IP6K1, COPB1, ARHGAP32, RRAGD, OPRD1, FSAF1, TSLIG3C, CLTB, CRIM1, ATP10A, INTS7, PLEKHM3, DDX28, FAM219A, ACTR2, HMGN2, SPTLC1, TXNL4B, NBR1, NTAQ1, PALB2, NOSIP, THAP4, ZNF563, ANKS1A, RNF19B, ACAD8, TXN, TMEM156, TSFM, MYO18B, ELF3, POMK, TENT2, SLC25A13, ZNF790, DXO, ARFGAP3, MTX3, CRTC2, CPQ, PTPRK, IFT52, AGO3, ACADSB, ZFP36L2, SAR1B, ZNF780A, NPL, PTGES3, BHLHE40, DPY19L4, UBR4, C18orf21, ANXA11, MRPL39, HIGD1A, RRAGA, NPM1, ZNF311, ARMC6, LARS1, SGCB, CSF3R, SMAD2, PRR5, STXBP6, MTF2, AP1AR, TTLL2, TRIM69, NOL7, PIGH, HNF4A, FYTTD1, EAF1, SETD3, COG5, CEP55, NSUN4, WDR62, CEBPG, TPP2, PTCD1, TBC1D16, PLAA, USP47, PIGC, TCHP, SRSF6, UBN1, NFX1, PLEK2, NBAS, ATP5MG, REXO4, SLC35F6, DHCR24, SLC6A2, RHPN2, SLC25A30, AATF, FZD4, TIMM10B, METTL16, AMIGO2, DYNC1LI1, ARMH3, PRDM11, CMTM8, PET117, EIF2S3, NSRP1, EBI3, TAF1B, USP24, LGR5, LIN9, AUH, LYPLA1, HSF2BP, PGM2L1, ASPH, NR6A1, PAN2, PCMTD2, SLC2A8, MRPL57, EIF3A, TACC1, RPL9, TRAF6, ZFR, GRHPR, TIMM8B, DENND10, CLK4, PEX2, CCDC62, NAA20, KIF14, PPA2, RAB5IF, DDX60, CWC25, CHTOP, PIGX, CANT1, SCNN1B, CCN2, MLKL, EPHB1, KLHL36, OXNAD1, ASB3, ITPKC, RBM43, PGGT1B, BICC1, VPS35, EML4, PHF7, GNG5, TASP1, ZSCAN22, DCTN5, TMEM101, ZDHHC7, SETDB2, PPIE, CIAO2A, MAP7, SLC1A1, GLUD1, DDI2, UBE2G2, CEP78, ARFIP2, GMCL1, GPR153, HSPB1, BCL2L1, MCMBP, HARS2, ACSM6, TTC14, SH3BP5L, AGBL5, SNRPE, PARP15, NPRL3, CDC73, PPM1A, TTC8, CCNL1, C18orf54, TMEM170B, RFTN2, RBM17, RBM5, ARF1, CCDC88B, PRR14L, GPBP1, ECD, LRMDA, PRPSAP2, CD47, TRAPPC10, MTERF3, IGHMBP2, HDAC5, OSGEPL1, UBFD1, VSIG10, CEP83, DPH7, FOXP4, METTL3, CDCA8, VTI1A, NGRN, MBD1, STARD13, VPS37A, NAT8, HINFP, TARP, PTK2, DCP2, CRYBG3, RWDD3, RABL3, POLD3, DNASE1, RNF4, COX15, HEMK1, MAPK8, ZNF451, GK5, KIF3B, CNKSR3, UBA6, RSF1, HYOU1, PARP11, POP7, TPGS1, FAM204A, ENPP2, SSNA1, SERINC1, GTF2E1, MRTFB, MED14, PTPRM, VKORC1, ZNF608, INPP1, TXNRD2, POLE3, PLCB1, DNAAF9, ARIH1, PDGFRL, NUP188, AP3S2, LAMP1, ST13, GPR107, KIAA1671, ITGA6, SLC22A15, CIAO3, D2HGDH, EFHD2, ZNF518A, NDUFB2, PHYHIP, METTL1, ABCD4, ZC3H6, H4C14, MRPL21, AP1G1, SPTY2D1, BLOC1S2, PTBP3, POLR3B, POLR2J, NUSAP1, ZNF331, KDM3A, SLFN5, NCOA3, LYSET, MIMS1, SUPT16H, ORC6, TMCO1, PAK1IP1, ZNF446, LARP6, TRMT61A, EEF1E1, CHDH, GSTO1, RNF115, DMXL1, CAMLG, MCM4, N4BP2, THBS1, PPT1, PTP4A1, RHBDD3, DUS2, NUP153, MYLIP, PQBP1, SIAH2, EXT1, LACC1, POLDIP2, PRKCE, ITFG2, SLC38A11, DPYSL2, AFAP1, NUDT3, SLC25A45, NCLN, EPB41L2, ZPBP2, TRIM65, AKAP9, CCNG1, AXIN2, PCNP, AFF4, PERP, FRAT2, CLMN, PARD3B, FBXL12, RPS9, RNH1, EEFSEC, CSRP1, PIM3, ZBTB40, CEP120, CCNDBP1, BDKRB2, ETFA, PROSER2, ALDH2, LTO1, IPO9, KLC1, RNFT1, CDH3, STK36, PREB, DDX50, VCF1, PLCG2, TUBGCP3, MICAL2, ABCC4, GATM, PDIA3, DOK1, XTBD1, FMNL1, ILF2, STARD10, RAB1B, THAP6, USP5, CHPF2, VOPP1, SACK1F, ENY2, ZBTB5, METTL25, CD164, NDUFS7, RPL6, MED27, CDKN1A, FAM217B, TRMT44, LZTR1, ACOT7, MTMR9, DPH3, SLC9D1, ACBD6, GTF3C2, LBH, FGF3, MTRR, NOP2, CISH, CLCNKB, RPL39, SYNJ1, PURG, FASTKD3, REV1, GLUL, RAB31, LSM10, CEP250, PPCDC, ATP5ME, OSBPL7, NUP205, PNMA8A, ULK2, CLCN3, FNBP1L, ZC3H13, RIOX2, ZNF276, RAD54B, STX17, CCN1, EXOSC3, LRP6, POGK, POGLUT1, TYMS, EEF1D, DYM, UBE2Q2, SLC7A11, KANSL3, CAVIN2, DBR1, USP4, FLCN, RMI1, FAM3D, MTMR10, CCDC127, VTA1, SLC61A1, LEPROTL1, TNFSF18, BRD4, UROS, NRIP1, PLEKHF2, KIAA0319L, EEF2KMT, PAIP2, CSE1L, CNR2, CYP24A1, ZBTB24, PIGM, ARFRP1, WDR33, CLPTM1L, BRF1, ZNF213, CHAC1, HPF1, EEF1B2, PSMG3, TRIP13, XRCC5, RASAL1, ZC3H3, TBC1D10A, ZNF707, ADISSP, KLHL21, VPS26B, NOC3L, HBP1, MAPK7, TOMM70, ILF3, MPV17, TACC3, PDCD11, POLB, HBS1L, PPP1R12A, PPP1R3D, PAICS, YWHAG, ORC5, MIER2, NDUFB7, KREMEN1, SULF2, EIF1AY, ZMIZ2, LARS2, RANBP3, BZW2, NEURL1, TXNIP, RAD1, FMN1, TNRC6C, FOXJ2, UBXN2A, AFG2A, ETV6, IRF1, SLC2A2, PTPRA, PYROXD2, TMEM87A, CACNA1D, PRDM2, TMEM203, PPIL4, RASSF6, NEURL2, PPP1R15B, RAB33B, FAM124B, ANKRD52, TOX4, SLC9A8, PIK3IP1, GOPC, COA6, ZFAND3, AGGF1, TEFM, YIPF4, USP1, NDE1, NUDT16, MTMR12, SH3BP4, MMAA, TPK1, TYW3, CBLL1, EIF2B4, GPR19, PRPF4, WAC, STX18, NTMT1, SLAIN2, JAG1, CYTH2, GRB7, TSN, FLNB, KBTBD3, RPLP2, BCDIN3D, ZCCHC10, DLG5, BAD, OXLD1, KAT8, RSU1, WDR45B, CTNND1, SH2B1, NCSTN, PWP2, RTL8B, ARHGAP17, LRRC40, ELOVL3, DERA, VDAC1, AGAP3, ACOX1, ALAS1, LYAR, ZBTB10, PLA2G2F, YJU2B, ZSCAN26, EPS8L2, DNAAF4, CMPK2, MED8, MICU2, POMT2, MBD5, TEX14, TMEM219, DTX3L, SUPT3H, TIMM10, WARS1, YKT6, COPS5, NANP, CCNI, MACROH2A1, ZNF79, PIK3C2A, RC3H2, MVB12B, CEP350, POLR1C, PLD1, BOP1, R3HDM4, FAM120B, ZNF35, DDX39B, CD46, LFNG, PAN3, IER3IP1, SBF1, RARS2, RPS6KA5, TATDN3, TOMM7, RFC3, UTP3, RPL35A, ANKFY1, DSTN, DDHD2, ALG14, SPIRE1, HINT2, MRPS35, CDK13, DHX30, MYSM1, ZFR2, B3GNT2, UBE3A, RPRD1B, RPL34, PSMB4, CCAR2, FASTK, SH3YL1, HSPA4L, UBE4A, CSNK2A1, MRPS33, SAP18, RHOA, TWF1, FBXW2, TATDN2, FOXO3, ARL2, ISX, TRMU, U2SURP, TRPM7, ST3GAL6, SNRNP35, PTPRJ, VMA12, DRG2, NR0B2, ABR, C1orf50, RAD52, IFT22, NUP50, ARF6, SMARCA4, PPIG, SUSD1, RASD1, DUSP1, KATNIP, TSSC4, TPRG1L, PIM1, KLF7, MFN2, ZBTB45, PPP2R5E, CAPN7, STK38L, CSGALNACT1, ZNF606, THG1L, MBD2, PTPN3, MON1A, NREP, TSSK6, NDUFAF5, ATP6AP2, CACTIN, ABCA1, MMD, CCDC92, SLC39A13, XRCC4, MYMK, CFAP100, SLC26A2, SMNDC1, TRMO, TIMM29, CSTF1, RAB29, FRG1, OXR1, KLHL26, PSMB1, AGFG2
Column: DataSheet1.xlsx-TF_direct_targets_all_genes-Unnamed_2
Caption: Click here for additional data file

Genes (764): RUNDC1, ELP3, ABHD2, TGFBR3, RAC2, EEF1AKMT2, TMCC3, UBLCP1, PTBP1, FEM1B, RAD51C, HEY1, EZH1, GID4, MICAL3, ZDHHC17, CD63, MYBL2, LCE5A, EIF3D, ACTL6A, PROSER2, ZFYVE1, SPICE1, SPATS2, CSRP1, SRRM1, MYO3B, CLTB, GSKIP, RAB7A, ERVFRD-1, GABRG3, NOCT, TMIGD1, MGRN1, USP12, PTPRG, BORCS6, VAMP2, U2SURP, HOXD8, SPARCL1, AGER, ST18, MLXIPL, GDF15, NOBOX, GUCA1A, CST11, DDB1, RRAGA, HTR2A, IRAG1, ROMO1, BUB3, SLC6A7, LDLRAP1, NELFB, RNF32, PCYT2, CD3E, CIZ1, TRAPPC4, PDXP, POLH, SGMS1, DISC1, PSMB2, AHCY, TNNT3, TCF3, GP5, FITM1, HSP90B1, RAP1A, JARID2, STK3, GATB, GALNT10, PPP1R8, SH3RF2, CREBL2, BTBD9, ILRUN, RNPEP, CRABP1, SIRAL1, OSCP1, CHD4, BCO1, ORC1, BZW2, MRPS2, ARHGAP9, KLK1, MTHFSD, MLEC, NCAPH2, CYP46A1, FHIP1B, KCNH6, CCP110, PIK3IP1, DMTN, RALY, ENTPD3, ZDHHC24, PTPRT, PSMA1, HOXC13, TEX2, TRIM71, ENTPD4, PIAS2, CBLC, GTPBP8, MAPK1, CCDC54, SPIDR, GOSR2, TNFAIP3, UCP2, ANLN, AJUBA, AHRR, NHSL1, SLC6A11, CHEK2, CDKN1C, PINK1, GSTA3, UBTD2, RCVRN, CPAP, PDHA1, MAEA, HSP90AB1, HOXA10, NELL2, SLC6A6, OGT, ITGA7, ZFAND2A, PNKD, SOAT2, WNK2, SLC25A42, NGEF, TMEM200A, SLC5A10, EIF2AK3, CCDC184, PAPSS1, ENDOD1, TMEM17, TERF2, NFATC2IP, WDR35, ANKRD17, RETSAT, CISH, UCHL3, OR1D2, TPP1, SPINT2, TBCA, NDUFS5, LAMC1, CXCL14, NHERF2, ALPK3, CREBRF, KLHL30, ASB8, TBCD, HYOU1, EFNA4, PPP1R3F, GNB4, APBB1, MARCHF10, ANGEL2, GATA3, UNC5D, ACSL4, BOD1, ZNF213, USHBP1, TTYH3, ARID5B, SF3A2, AHCTF1, FGF1, INSL5, SNRPD2, TXNDC12, CMTM5, SSBP3, PIK3C3, PODXL2, CCR1, RAB31, PAX6, MYC, KCTD9, IVNS1ABP, GAPDHS, MED30, EMB, LIN54, RANBP10, TMED10, ODC1, TRPM1, PAK1IP1, NDEL1, INA, HPCAL4, PCGF5, SLC36A1, LPIN2, FBL, CHST8, POU3F1, MAEL, DDC, IGFBP4, DNAJB12, STT3A, FSTL4, SEC14L1, ZFPM1, SHISA6, ASIC1, PTPN12, AGRP, PROC, WRN, MYCBPAP, PLK3, SPNS3, ARL4D, OPRD1, MYT1, NCDN, DUSP6, TKT, ITGAV, SULF2, ATOX1, MSRA, RAG1, NR4A1, RGS8, LBR, RPS19BP1, IL25, ADCK1, CTBP1, SMAD5, ADGRF1, C5orf24, CASP8AP2, FECH, SLC30A9, CACNA2D4, ADAMTS5, AAR2, MYL4, SQLE, TAC4, MAVS, MAB21L1, MAP10, SLMAP, HLCS, SLC38A4, RCSD1, PLA2G1B, GNG7, KATNA1, STRADA, TIMM8A, SPNS1, BCDIN3D, MAMSTR, FRMD8, KIF2C, TTN, ENTPD6, TCF20, CLDN7, SLC25A12, ALOXE3, JMY, LTO1, PRKCB, GALR1, EDN1, MRPS25, PACSIN3, SPESP1, PLEKHA7, CCL1, METAP1D, KRT19, MAP2K6, RNF145, SMIM15, PICALM, TMEM154, MAPK8IP2, DRG2, CLN8, CLDN3, ZNF280D, JUNB, TMEM63B, CDH13, RAB18, DNAAF19, HINT1, ASB1, ADAP2, PSMC4, ATP2B4, DDX39A, CLSTN1, RANBP9, FABP12, MTNR1B, UNC5C, PIK3C2A, TMUB1, TJP2, GLYCTK, PCNX4, AP1M1, UGGT1, AURKA, FERMT2, FGF2, HIC2, FOXO6, RNF220, KIAA0040, H1-4, SPSB4, B4GALT5, RECQL4, ITGA9, TRMO, ZNF790, TMEM268, CNR2, BRF1, CRIP2, PGM2L1, MUC20, OPTN, SGCB, PADI4, WDR45, UPK3A, HNRNPLL, HASPIN, UBA3, STMND1, KRTAP5-1, ACVR2A, MEIS1, VDR, ZNF207, ANAPC1, RGS5, SPMIP6, DZIP1L, POLR3B, FPR2, ARL6IP1, GCLC, CCN2, MATR3, RPL19, HNRNPK, AEBP2, TARDBP, NAGS, GRAMD2A, MFGE8, CREG2, EHD1, IFNAR2, ARPC5, EMC4, COL4A1, DLG1, SUGCT, ZBP1, AK1, SLC36A3, NDUFS3, COX6C, PLA2G7, CA3, CXCR2, CORO2A, EHBP1, CAMK2A, SOD1, FCSK, SPTY2D1, PRKAR2B, PRKACA, RRM1, SPATA46, CMA1, MED22, LRRC4B, NIPBL, WEE1, RIPK2, PGC, EIF4ENIF1, CCT5, SLAMF8, RGS2, VTN, RAB17, KCNK1, THAP12, ZFP91, KIF17, ZNF354A, RBBP6, CNTD1, SLC25A25, PLA2G2D, ZBTB39, PSMG2, GRID1, ARL4A, REM1, TRPC5, CSNK1E, FAF2, BAG4, ARSA, RRM2, IGF1R, AKAP8, RBMX2, CNOT2, TMEM143, SUCLG1, CRYM, PIF1, NXPH2, CARM1, CASP12, H3C7, MRPS34, PRXL2A, ZFP64, RAC1, PIK3CB, HOXB4, RNF112, CDKN1B, ITM2B, LRIG3, EPX, ACADL, AKAP7, OASL, GRB10, ASB14, PPIL2, CNOT4, KRT9, RAB8A, GOLPH3, SLC38A10, MTO1, PAWR, NPPB, STK38L, FADS6, PLOD1, PDE4D, ST6GAL1, PLRG1, TP53RK, OR11H6, HERPUD1, RCC1L, APBB2, DPP9, NF1, ESRRB, ALPG, NDC80, AMBP, KLK3, SLC25A23, CLCN7, RPL15, ARHGAP30, EEA1, LRRC8D, CDK17, POLE, EDEM3, SLC7A4, FTH1, FMOD, ZNF202, NXT2, COL17A1, MAPKAP1, GPR143, VAMP3, SLC15A5, PRMT5, DCLK2, PGS1, HMBOX1, NEK8, SGCD, AVPI1, REPS2, AAMDC, MTERF4, ZNF516, SCMH1, LGALS3, PREP, PTK2, TRPC3, USP28, MMP19, TMEM39B, EN1, FNDC5, RNF114, KCTD7, AMPH, HNRNPUL1, LAMB2, ETV3, SLIRP, AHR, TLK2, TNS4, C3orf70, IRGM, GABARAP, MLLT6, AOX1, OXGR1, RPS12, DDX49, STOX2, CEP57L1, SLC4A8, CREB3L3, CAPNS1, DPPA2, ESRP2, OTUD6B, SHISA5, EPCAM, PRRC1, ACSM3, SDCBP2, SDF4, SPPL3, KRT7, WDR1, EFS, SV2B, FOXD2, DUSP10, PLAUR, UQCRB, PLCXD1, SLC2A6, CTTNBP2NL, PDCD4, BAZ2A, PEBP1, PLEKHG3, PPP4R1, CTSF, C14orf180, SMARCA5, PCMTD1, KAT7, B4GALNT2, SLC45A1, KHNYN, GLTP, PAX1, LRRC1, DYSF, BLOC1S1, SNTG2, RYR2, LZTS2, YBX1, ZIC3, RAD9B, PFKFB3, LRRN4, CANX, ACKR2, FASLG, SMOC1, NELFE, GPR45, TAF1D, SLC7A2, AFG2A, DPAGT1, SPOCK3, MIP, METTL16, KRT75, RAB13, KAT8, P4HA2, TXNL1, GNG13, WNT7B, APOOL, LYSMD3, TBX19, LITAF, MSH2, SLC12A4, TCIRG1, DNAJB6, YARS1, ITGBL1, WNT2B, DLL1, EIF3E, CSNK1G3, LSM4, CLU, SPATA20, IFNL2, ZKSCAN3, TNF, DNAAF4, ATP6V0A1, DNMT3L, LRRC14B, ZMIZ1, CAPN10, PRRG4, CC2D1A, CLNS1A, TJP3, COMMD8, PSMB6, KTN1, CLTC, SPTSSA, CAPN12, GJB5, NFATC1, CCNT1, NNMT, GPAM, PPP1R21, NNAT, CARD14, AACS, SLC7A1, AURKAIP1, ZBTB7A, MB21D2, AP5S1, WIPF2, SLC25A28, GATA6, TRMT9B, E4F1, SLC4A1AP, WASHC5, CCL22, CDCA4, OXCT1, ZAP70, SLC30A2, KAT6B, SYNGR3, EVA1B, TNIP1, NR5A1, GGT1, IRAG2, TM7SF2, DIMT1, FDPS, ADCK5, TMEM123, S1PR2, RNF31, STK40, DUSP2, FBXO3, CPOX, WSB2, RTN4IP1, COG1, TRIM21, LDB1, ASB15, STARD10, RXRG, HS3ST3B1, RASGRP4, SREBF2, SRPK2, BTF3L4, IFT54, KCNS2, PPT1, AKIRIN1, SMARCAD1, RFTN1, ALAD, GALNT18, DAPK1, POLR3GL, STX6, RANBP1, CNGA2, KLC2, PDE6D, MLLT3, CRH, ATN1, SMC3, DDAH1, DLX4, LARGE2, CACNA1B, TPT1, TACR3, BECN1, SSR1, PPP1R9B, PIAS3, MBD1, HERPUD2, CHMP4B, KIF27, ARHGEF3, MNAT1, ALOX5
Column: DataSheet1.xlsx-TF_direct_targets_all_genes-Unnamed_5
Caption: Click here for additional data file

Paper: PMC9301135 (part 2 of 7)
